Gene lists read by software from the paper's tables and supplementary files (Rummagene). Names were converted to human gene symbols, whatever the organism studied; row order is not kept.

Genes (36): CACNA1A, ATXN1, MME, PUM1, TMEM240, SAMD9L, ELOVL4, ATN1, TTBK2, AFG3L2, ELOVL5, STUB1, DNMT1, FGF14, KCNC3, DAB1, FAT2, PDYN, NPTX1, PRKCG, TBP, CCDC88C, ATXN7, PLD3, PNPT1, TRPC3, NOP56, TGM6, ATXN10, EEF2, PPP2R2B, CACNA1G, GRM1, TWNK, SPTBN2, ITPR1
Column: 12311_2024_Article_1703.nxml-Table_1-Phenotype

Genes (41): TRPC3, PLD3, PUM1, TMEM240, ELOVL4, SPTBN2, CACNA1A, SAMD9L, ITPR1, PNPT1, THAP11, AFG3L2, ZFHX3, PRKCG, EEF2, PPP2R2B, ELOVL5, FGF14, KCND3, VAMP1, ATXN1, ATXN10, BEAN1, ATXN2, TGM6, ATXN3, TTBK2, TBP, NOP56, ATXN7, CACNA1G, PDYN, CCDC88C, NPTX1, KCNC3, MME, ATN1, STUB1, DNMT1, DAB1, FAT2
Column: 12311_2024_Article_1703.nxml-Table_1-Gene

Genes (45): CLCN2, ANO10, PEX7, GRN, RNF216, L2HGDH, KIF1C, SETX, SPG7, SACS, PNPLA6, SYNE1, ABHD12, GRID2, NPC2, COQ4, APTX, HEXA, PHYH, TPP1, CWF19L1, CYP7B1, CYP27A1, PIK3R5, GDAP2, MAN2B1, TTC19, ATM, NEU1, ATP7B, CAPN1, RFC1, COQ8A, HEXB, MARS2, POLG, STUB1, TWNK, VPS13D, MTTP, DARS2, XRCC1, NPC1, FXN, TTPA
Column: 12311_2024_Article_1703.nxml-Table_3-Gene

Paper: PMC11489183
